Paper: PMC7541273
Gene lists read by software from the paper's tables and supplementary files (Rummagene). Names were converted to human gene symbols, whatever the organism studied; row order is not kept.

Column: 12861_2020_225_MOESM4_ESM.doc-0-Antibody
Caption: house-keeping protein as the internal control. The antibody list was provided in Supplementary Table **S2**  Additional file 4: Supplementary Table S2. Antibodies
Genes (9): ACTB, CYP11A1, CYP17A1, HSD11B1, HSD3B1, LHCGR, PCNA, SCARB1, SMN1
